Paper: PMC4392047
Gene lists read by software from the paper's tables and supplementary files (Rummagene). Names were converted to human gene symbols, whatever the organism studied; row order is not kept.

Column: jcav06p0403.nxml--Gene
Caption: Table 4 and **5**  Percentage of cases with MLPA copy number loss by geneISH polyCEP1717pMNTMFAP4USP2217qNOS2SGCAAXIN2UNC13D
Genes (7): AXIN2, MFAP4, MNT, NOS2, SGCA, UNC13D, USP22
